Paper: PMC8698713
Gene lists read by software from the paper's tables and supplementary files (Rummagene). Names were converted to human gene symbols, whatever the organism studied; row order is not kept.

Column: biology-10-01338.nxml--Gene
Caption: IQ real-time system (Bio-Rad). The primer sequences used in this study are given in **Table 1**  List of primer sequences used in this studyActinKGFMMP2GMCSFIL-6IL-8YAPCYR61
Genes (6): CCN1, CSF2, FGF7, IL6, MMP2, YAP1
